Gene lists read by software from the paper's tables and supplementary files (Rummagene). Names were converted to human gene symbols, whatever the organism studied; row order is not kept.

Genes (60): AQP4 ARPC1B ARPC3 BCL2L10 BEST1 BRCA2 CCL22 CDK8 CEP290 CEP41 CERK CHAD CLN8 COG1 COPE CPN1 DCTN4 DKC1 DMBT1 ERCC6 FGD5 FIGLA FURIN FYB1 GIPC1 GJD3 GOLGA5 GOLIM4 GOPC GTF2H4 HSD3B2 IMPG1 INTS11 MCL1 MCM7 MRPS12 NDUFS2 NFYA NHERF4 NHP2 NRDC PDIA4 PEX16 PHB2 PIF1 PIGK PPP4R2 PSEN1 PSEN2 SLC25A6 SNTG2 SRGN TAF10 TFRC TGFBR2 TOP2A TRIM23 UQCRH YWHAB ZMIZ2
Column: pone.0123047.s003.xlsx-Table_S2_C5_CC_trt_5_-_trt_0-Unnamed_62

Genes (60): AQP5 ARPC2 ARPC4 BASP1 BCS1L BFAR BUB1 CCL28 CDK9 CEP57 CERS1 CHI3L1 CIDEB CNIH4 COG2 COPG1 CPSF6 CRISP1 DCX DNAJB9 DOLPP1 ERCC8 FGD6 FMR1 GALNT15 GAS2 GOLGB1 GOLIM4 GOPC GTF3C1 HCRT HTATIP2 IMPG2 LAYN MFN2 MIS12 MRPS15 NDUFS3 NFYB P4HB PDIA5 PGM5 PIGA PIGO PMF1 PMPCA PSEN2 RABGAP1 SDHA SNU13 SSPN STS SURF1 TAF11 TM9SF2 TRAT1 TSPAN8 TUBD1 ZBTB18 ZFYVE1
Column: pone.0123047.s003.xlsx-Table_S2_C5_CC_trt_5_-_trt_0-Unnamed_63

Genes (56): ANOS1 AQP6 ARPC3 ARPC5 BBS4 BDH2 BID CCL4 CDKN2A CEP63 CERS5 CHI3L2 CIDEC COG3 COPG2 CRISP2 CS DLGAP5 DNMT3A DOP1A DRC4 F2 FOXE3 GIPC1 GOLIM4 GOPC GSN GTF3C2 HCRT HPS1 HTRA2 LIMA1 MPV17 MRPS16 NDUFS4 NFYC NIFK NLRP5 PDLIM2 PEX16 PIGB PIGS PKP4 POLA1 PPOX PTGER3 RNF19A SDHD STX3 TAF12 TAMM41 TINAG TOM1 TRIP6 TUBE1 TYR
Column: pone.0123047.s003.xlsx-Table_S2_C5_CC_trt_5_-_trt_0-Unnamed_64

Genes (56): AFDN AQP7 ARPC4 ARRB1 BCL6 BID BTC CCL7 CDKN2AIP CETN1 CHRM1 COG4 COPB1 COPZ1 CRLF1 CTDNEP1 CYCS DNAI2 DOP1B DYRK1A FABP4 FOXF1 GHRL GOLIM4 GOPC GRM4 GTF3C3 GYS2 HPS1 HPS4 IMMT LAMA2 MRPL10 MRPS18A MYCN NDUFS7 NKX2-5 NOC4L PGRMC1 PIGA PIGC PIGT PNN PSEN1 RAB11FIP5 RAE1 RPGRIP1L SLC25A1 STX4 TAF13 TIMM10 TNXB TOM1L1 TUBGCP3 USE1 ZAP70
Column: pone.0123047.s003.xlsx-Table_S2_C5_CC_trt_5_-_trt_0-Unnamed_65

Genes (57): AQP8 ARPC5 ASF1A BFSP2 BNIP3 CA4 CABP1 CD248 CENPF CETN3 CHST10 COG5 COL10A1 CORO1A CPNE3 CSF3 CTSA DBT DNALI1 DPM1 EDF1 FARS2 FOXF2 GHSR GOPC GTF3C4 HAP1 HCRT HOOK3 HPS4 ICA1 IPO5 LAMA3 MRPL12 MRPS18C NCAPD2 NDUFS8 NEXN NOL3 NPAS2 PIGB PIGF PIGU PKHD1 PSEN2 RAB13 RAF1 RANBP2 SAC3D1 SLC25A11 TAF2 TIAL1 TIMM13 TPT1 TUBGCP4 USH2A USP4
Column: pone.0123047.s003.xlsx-Table_S2_C5_CC_trt_5_-_trt_0-Unnamed_66

Genes (56): AQP9 ARRB1 ASH2L BIN1 BNIP3L CACNA1C CALCB CD5L CHAF1A CKAP4 CKAP5 COG6 COL11A1 COX15 CTRL CTSZ CYB5R3 DDX11 DPM2 DYNC1I1 EED FARSA GATAD2A GRM4 GTF3C5 HPS1 HS3ST1 ICA1 IGF2R INPP5J IPO7 KLHL27 LAMA4 MRPL23 MRPS21 NDC80 NDUFV1 NOL4 NR6A1 NRAP PIGC PIGK PIGV PLAUR PURA RANGAP1 RHOT1 SASS6 SHROOM2 SLC25A15 TAF4 TIMM17A TOM1 TSG101 USP5 UXT
Column: pone.0123047.s003.xlsx-Table_S2_C5_CC_trt_5_-_trt_0-Unnamed_67

Genes (54): ART1 ASF1A ATG3 BIRC5 BPHL CALD1 CARS1 CDA CHAF1B CLASP1 CLEC2D COG7 COL13A1 COX18 CXCL1 CYCS CYP19A1 DDX21 DPM3 DYNC1LI2 ECPAS ELF4 FARSB GCM1 GTF3C6 HCRT HPS4 ICA1 IGF2R INPP5K IQGAP1 KPNA1 LAMB1 MRPL32 MRPS22 NNT NOL6 PARD3 PHF21A PIGF PIGO PIGY PRLR PURB RETSAT RHOT2 SLC25A22 SORBS1 TAF5 TIMM17B TOM1L1 TOP2A USP6 VAMP4
Column: pone.0123047.s003.xlsx-Table_S2_C5_CC_trt_5_-_trt_0-Unnamed_68

Genes (55): ART3 ASH2L ATG4A BMF CAPG CDH13 CFAP45 CHEK1 CLASP2 CLIC1 COG8 COL15A1 COX6B2 CXCL2 CYP46A1 DCT DDX24 DYNLL1 ECE2 ECPAS ELL2 FAS GEMIN5 HCLS1 HPS1 ICA1 IGF2R IQCB1 IQGAP2 KIF1B KPNA3 LAMB2 MRPL40 MRPS24 NOL8 NPM2 OGDH PARD6A PIGK PIGS PITX2 PLP2 PTPRR RAN RTN4 SDHA SLC25A3 STEAP1 TAF6 TIMM23 TPP1 TSPOAP1 TUBD1 VAMP4 VAMP8
Column: pone.0123047.s003.xlsx-Table_S2_C5_CC_trt_5_-_trt_0-Unnamed_69

Genes (54): ASGR1 ATG3 ATG4B BRCA2 CAPZA1 CCDC88C CEACAM8 CHEK2 CLIP1 CLN3 COL16A1 COPA CSPG5 CXCL3 DAD1 DDX47 DFFA ECPAS EDEM1 ELP2 EML1 FBLN1 GEMIN6 HDAC1 HPS4 IGF2R ITGA5 KALRN KIF1B KPNB1 LAMC1 LAMP2 MRPL41 MRPS28 NOLC1 NSL1 OPA1 PARD6B PIGO PIGT PMF1 POMT1 RB1 RC3H2 SCRN1 SDHD SLC25A6 TAF7 TIMM50 TJP1 TRIM23 TUBE1 VOPP1 VPS45
Column: pone.0123047.s003.xlsx-Table_S2_C5_CC_trt_5_-_trt_0-Unnamed_70

Genes (53): ATG4A ATG4C ATP12A BUB1 CAPZA2 CCL25 CELA2B CHMP1A CLIP2 CNTN1 COL18A1 COPB1 CTDNEP1 CXCL9 DDOST DDX54 DFFB ECPAS EGFR ELP3 EML2 FBLN5 GEMIN7 HDAC10 ICA1 ITGB1 KLHL2 LAMP2 LARGE1 LBR LDLRAP1 LTBP2 MRPL42 MRPS35 NOM1 NUFIP1 OXA1L PCDH1 PIGS PIGU PTF1A RCC1 RETSAT ROBO1 SENP2 SLC25A1 SURF1 TAF8 TIMM8B TSPAN8 TUBG1 VAPA VPS28
Column: pone.0123047.s003.xlsx-Table_S2_C5_CC_trt_5_-_trt_0-Unnamed_71

Genes (53): ATG4B ATG4D ATP1A1 BUB1B CA5A CAPZB CCL3 CETP CIB1 CNTRL COL1A2 COMT COPB2 CTNS CYTL1 DDX56 DEGS1 EEA1 EIF5A ELP4 ESPL1 FCRL2 GIT2 HDAC11 IGF2R ITGB1BP1 KGD4 KIF1B KLHL20 LDLRAP1 LEMD3 LTBP4 MALL MRPL51 NOP10 OIP5 PDZD2 PHB1 PIGT PIGV RBM14 REPIN1 ROBO2 RPN1 SLC25A11 SNUPN TAF9 TAMM41 TIMM9 TUBGCP3 TYR VCL VPS29
Column: pone.0123047.s003.xlsx-Table_S2_C5_CC_trt_5_-_trt_0-Unnamed_72

Genes (54): ATG4C ATP12A ATP1A4 BUB3 CA5B CASK CCR2 CFH CIRSR CNTROB COL25A1 COPA COPE CUZD1 DEDD DERL1 DKK2 ECPAS EGLN1 EMD EMG1 FBXO5 FGB GLIS2 HDAC2 ITLN1 KPTN LAMP2 LMAN1 LMNB1 LUM MALL MRPL52 MT3 NHERF4 NHP2 NOP14 PAFAH1B1 PHB2 PIGU PIGY RELA RFC1 RPN2 RTP1 SLC25A15 SP140 TBP TIMM10 TUBGCP4 UCP3 USE1 VPS35 WNK4
Column: pone.0123047.s003.xlsx-Table_S2_C5_CC_trt_5_-_trt_0-Unnamed_73

Genes (53): ATG4D ATP1A1 ATP1B1 CAPRIN2 CASP8 CCS CFHR1 COL3A1 COPG1 CORO7 CROCC DAD1 DEDD2 DERL2 DKK3 DRC4 ENOX2 ENTPD4 EPAS1 FGF20 GTF2F1 HDAC3 ITPR3 KIF1B LASP1 LDLRAP1 MAGEE1 MALL MAOB MRPL55 MT3 MTSS1 NOC4L NOP2 PAM PGM5 PIGV PLP2 PMPCA RFC2 RTN1 RTP2 RUVBL1 SLC25A22 SREBF1 THRAP3 TIMM13 TUBGCP5 UQCRB USP4 UTP4 VPS4B ZYX
Column: pone.0123047.s003.xlsx-Table_S2_C5_CC_trt_5_-_trt_0-Unnamed_74

Genes (51): ATP12A ATP1A4 ATP1B3 CASP7 CCNA1 CD151 CFHR3 CLOCK COL4A2 COPG2 CPD CTAG2 DDOST DERL3 DKC1 DKKL1 EPC1 ERC1 FGF21 GTF2H1 HAUS2 HDAC4 LAMP2 LAYN LIMA1 MALL MAN1C1 MATN1 MATR3 MRPS10 MTSS1 MYO6 NOL6 NOP56 PCNA PIGY PKP4 POMT1 PPOX RFC3 RTN4 RUVBL2 SCUBE1 SLC25A3 SUMO1 TIMM17A TUBGCP6 UQCRC1 USP5 WDFY1 ZNF148
Column: pone.0123047.s003.xlsx-Table_S2_C5_CC_trt_5_-_trt_0-Unnamed_75

Genes (52): ATP1A1 ATP1B1 ATP1B4 CASP8 CCNB2 CD36 CFP COIL COL4A3 COPZ1 CSPG5 DCTN1 DDX19B DHCR24 DLK1 DNAJA3 ERCC2 ERLIN1 EZR FLT3LG GTF2H4 HDAC5 HDAC6 LDLRAP1 LLGL1 MAP4K2 MAPT MATN3 MCL1 MRPS11 MT3 MYO6 NDC1 NECAP2 NOP10 NOP58 PIF1 PLP2 PNN PSEN1 RAB11FIP5 RFC4 SAP18 SEC22A SHH SLC25A6 TIMM17B UQCRH USP6 UXT YKT6 ZNF281
Column: pone.0123047.s003.xlsx-Table_S2_C5_CC_trt_5_-_trt_0-Unnamed_76

Genes (49): ATP1A4 ATP1B3 ATP2A2 CABP1 CASQ1 CCP110 CD38 CHAD COL4A4 COPS2 CORO7 CYFIP1 DCTN2 DERL1 DHCR7 DNAJB9 EBI3 ERCC3 ERLIN2 FAF1 FMR1 GTF3C1 HDAC6 INCENP LSP1 MALL MARK4 MEPE MFN2 MRPS12 MTSS1 NBEA NECAP2 NPM1 NR0B1 NRSN1 PMF1 POMT1 PTPRC RAB14 RAF1 RFC5 SAP30 SELENOS SLC2A4 SURF1 TIMM23 TMPO VAMP4
Column: pone.0123047.s003.xlsx-Table_S2_C5_CC_trt_5_-_trt_0-Unnamed_77

Genes (49): ATP1B1 ATP2B1 ATP5F1A CACNA1C CCDC39 CCT3 CD40LG CHI3L1 COL4A5 COX18 CPSF1 CYFIP2 DCTN3 DERL2 DHRS1 DNMT3A EDDM3A ERCC5 ERN1 FANCC FSHB GTF3C2 HDAC7 KATNA1 MARCKS MGP MPV17 MRPS15 MT3 MTMR14 MYO6 NECAB3 NRSN1 NRSN2 NSUN2 NUFIP2 POLA1 RAB13 RAE1 RCN1 RHOT1 RPA1 SERINC1 SLC3A2 SMAD2 TAMM41 TIMM50 TPR VPS45
Column: pone.0123047.s003.xlsx-Table_S2_C5_CC_trt_5_-_trt_0-Unnamed_78

Genes (44): ATP1B3 ATP2B4 ATP5F1B CALD1 CD2AP CD52 CHCHD3 CHI3L2 COL5A1 CPSF3 CSPG5 CYP19A1 DCTN4 DERL3 DHRS9 DYRK1A EDN1 ERCC6 ERP44 FOXO4 GTF3C3 HDAC8 KATNB1 MMP10 MRPL19 MRPS16 MTSS1 MYH9 NECAP2 NRSN2 NUFIP1 OCRL PDCD7 POLG2 RETSAT RHOT2 RND1 RPA2 SLC33A1 SMAD4 SRPX TIMM10 TIMM8B TRIM27
Column: pone.0123047.s003.xlsx-Table_S2_C5_CC_trt_5_-_trt_0-Unnamed_79

Genes (47): ATP4A ATP5F1A ATP5F1C CAPG CD55 CDC16 CISD1 CKLF COL5A2 CXCL14 CYP2A6 DCX DHCR7 DNAJB11 ECPAS EDF1 EFNA5 ERCC8 EXT1 FPGS GCG GTF3C4 HDAC9 INTS11 MMP11 MRPL32 MRPS18A MYH10 MYO1A MYO6 NRSN1 OASL OCRL PALM PCSK7 PHF5A PSEN1 RPA3 RPN1 SDHA SHROOM2 SLC9A6 SNAPC4 STAB2 TIMM13 TIMM9 WTAP
Column: pone.0123047.s003.xlsx-Table_S2_C5_CC_trt_5_-_trt_0-Unnamed_80

Genes (46): ATP5F1B ATP5F1D ATP6V1A CAPZA1 CD59 CDC20 CKMT1A COL5A3 CPSF6 CYP2C19 DHRS9 DLGAP5 DNAJB9 DNM1L EED EGFL6 EXOSC1 EXT2 GCLM GIPC1 GTF3C5 HES6 KIF11 MRPS18C MSTO1 MUC2 MYH6 MYO1C NECAP2 NRSN2 PALM PAM PARP1 PI4KA POP1 PSEN2 RPA4 RPN2 SDHD SHROOM3 SPCS1 SUB1 SULF1 TIMM17A UCP3 XPO1
Column: pone.0123047.s003.xlsx-Table_S2_C5_CC_trt_5_-_trt_0-Unnamed_81

Genes (47): ATP5F1C ATP5F1E ATP7A CAPZA2 CD68 CDC27 CKMT2 CLEC11A COL6A3 CTDNEP1 CYP2C9 DMBT1 DNAI2 DNAJC1 DOP1A ELF4 ENDOU EXOSC10 FAM156A GGPS1 GLRX GTF3C6 HIF1A KIF15 MRPS21 MTX2 MUC5AC MYH7 MYO3A NOD2 OCRL PAM PI4KA PML POP4 PURA QSOX1 RTN1 SLC25A1 SMC1A SORBS1 SPINK5 SUDS3 SULF2 TIMM17B UQCRB XPO7
Column: pone.0123047.s003.xlsx-Table_S2_C5_CC_trt_5_-_trt_0-Unnamed_82

Genes (46): ATP5F1D ATP5MC1 ATP7B CAPZB CD7 CDC42BPB CLN3 COL10A1 COL7A1 CWC22 CYP39A1 DNALI1 DNM1L DOLPP1 DOP1B ELL2 EPO EXOSC9 FIS1 GIP GRB2 HCLS1 HIPK2 KIF1B MRPS22 MYH9 MYO5A MYO6 NID2 NRSN1 PALM PI4KA PLEKHF2 PNMA1 POP7 PURB RAB11A RTN4 SLC25A11 SMC2 SORBS3 SREBF1 TAF1 TAS2R16 TIMM23 UQCRC1
Column: pone.0123047.s003.xlsx-Table_S2_C5_CC_trt_5_-_trt_0-Unnamed_83

Genes (46): ATP5F1E ATP5MC2 ATRN CASK CD70 CDC42EP3 CLPX COL11A1 COL8A1 CRIPTO CYP3A4 DDX11 DOLPP1 DOP1A DRD2 DSE ELP2 EREG EZH2 GIPC1 GLE1 GSN HDAC1 HMGA1 KIF20B MRPS24 MYL3 MYO6 NARF NRSN2 ODAM PAM PLEKHF2 PNO1 PPIH PPT1 RAB14 RAD51 SEC22A SLC25A15 SMC4 SRCIN1 SRP9 TAF10 TIMM50 UQCRH
Column: pone.0123047.s003.xlsx-Table_S2_C5_CC_trt_5_-_trt_0-Unnamed_84

Genes (45): ATP5MC1 ATP5MC3 AVPR1A CASP8 CDH1 CDH5 COL13A1 COL9A1 COQ4 CYP3A5 DDX19B DOP1B DPM1 DYNC1I1 DYNC2H1 ELP1 ELP3 F2 FAM32A GLG1 GNRH1 GUCY1A1 HDAC10 KIF23 MRPS28 MT-ND1 MYL4 MYO7A OCRL OPTC PI4KA POLA1 PPT1 PRPF18 RAB14 RAB30 RAN SELENOS SLC25A22 SRPRA STAG3 STEAP1 TAF11 THY1 TIMM8B
Column: pone.0123047.s003.xlsx-Table_S2_C5_CC_trt_5_-_trt_0-Unnamed_85

Genes (45): ATP5MC2 ATP5PO AVPR1B CBX1 CDK1 CEACAM1 COL15A1 COL9A2 COQ6 CYP4A11 DDX21 DPM1 DPM2 DYNC1LI2 ELP4 ENPP7 FBLN1 FGF18 GNAS GNRH2 GUCY1B1 HDAC11 ING2 KIF25 MRPS35 MYL5 NDUFA1 NEFH PALM PI3 PLEKHF2 POLR1C PRPF31 RAB14 RAB27A RASSF9 RB1 SERINC1 SLC25A3 STIM1 SUGT1 TAF12 TIMM9 TJP1 TLR2
Column: pone.0123047.s003.xlsx-Table_S2_C5_CC_trt_5_-_trt_0-Unnamed_86

Genes (46): ATP5MC3 ATP6AP1 AVPR2 CBX5 CDK5RAP2 CEACAM4 COL16A1 COL9A3 COQ7 CYSLTR1 DCSTAMP DDX23 DPM2 DPM3 DYNLL1 EMG1 ENTPD4 FBN1 FIGLA GNAZ GRK5 GYS2 HDAC2 INTS1 KGD4 KIF2C MYL6 NDUFA13 NEFL PAM POLR1E POSTN PPT1 PRPF8 RAB27A RAB35 RBFOX1 RCC1 SERINC1 SLC25A6 SLC33A1 STT3A SUMO3 TAF13 TOMM22 TRIP6
Column: pone.0123047.s003.xlsx-Table_S2_C5_CC_trt_5_-_trt_0-Unnamed_87

Genes (46): ATP5PO ATP6V1A AXL CCNA1 CDSN CERK COL18A1 COLQ COX11 CYTH2 DDX24 DPM3 DSE DYNLL2 EPAS1 EXT1 FCN3 FMR1 GOLGA3 GYG2 HBA2 HDAC3 INTS10 KIF3B MSTO1 MYL6B NDUFA2 NEFM PI4KA POLR2A PRELP PSMA1 RAB14 RAB35 RAB3A REPIN1 RER1 SLC33A1 SLC9A6 STT3B SURF1 SUV39H2 TAF2 TMEM8B TOMM34 VAPA
Column: pone.0123047.s003.xlsx-Table_S2_C5_CC_trt_5_-_trt_0-Unnamed_88

Genes (46): ATP6AP1 ATP6V1B1 B3GNT3 CCNB2 CENPF CERS1 COL1A2 COMP COX15 CYTH3 DDX47 EBP ECE2 EML1 EPC1 EXT2 FGA FOXE3 GOLGB1 GYS2 HBB HDAC4 INTS12 KIF3C MTX2 MYL9 NDUFA6 NF1 PLEKHF2 POP1 PRSS2 PTBP1 RAB27A RAB3A RASSF9 RFC1 RHOT1 SGCA SLC9A6 SPCS1 SYCE1 TAF4 TAMM41 TAPBP UCP3 VCL
Column: pone.0123047.s003.xlsx-Table_S2_C5_CC_trt_5_-_trt_0-Unnamed_89

Genes (45): ATP6V1A ATP6V1C1 BACE1 CCNT1 CEP250 CERS5 COL25A1 COPA COX18 DAG1 DDX54 EDEM1 EML2 ERAP1 F2R FGB FOXF1 GPAA1 HAX1 HBD HDAC5 INTS2 KIF4A MT-ND1 MYL11 NDUFA9 NME2 POP7 PPT1 PTGES3 RAB35 RASSF9 RFC2 RHOT2 SCG5 SGCA SGCB SPCS1 SPINK5 SYCE2 TAF5 TIMM10 TMPRSS3 UQCRB WNK4
Column: pone.0123047.s003.xlsx-Table_S2_C5_CC_trt_5_-_trt_0-Unnamed_90

Genes (46): ADGRB1 ATP6V1B1 ATP6V1E1 CCP110 CEP290 CGA COL3A1 CP DBH DDX56 EGFR EHD4 EPB41 ERAP2 F2RL1 FGF10 FOXF2 GUCY2D HBE1 HDAC6 HMGCS1 INTS3 KIF5A MT-CO2 MYO18B NDUFA1 NDUFAB1 NRSN1 PTBP1 RAB14 RAB3A RALY RFC3 SCG5 SELP SGCB SGCD SGMS1 SPINK5 SREBF1 TAF6 TERF2 TIMM13 TMX1 UQCRC1 ZYX
Column: pone.0123047.s003.xlsx-Table_S2_C5_CC_trt_5_-_trt_0-Unnamed_91

Genes (43): ATP6V1C1 ATP6V1F BCAM CCT3 CEP41 COL4A2 CPA1 DCT DEDD EIF2AK3 EIF5A EMC8 EPB41L2 ERCC2 FGD1 FGF12 FXR1 GUCY2F HBQ1 HDAC7 HPS1 INTS4 KIF5B MYO1A NDUFA13 NDUFB6 OXCT2 RAB27A RASSF9 RBM14 RBPJ RFC4 SELP SGCD SGCE SGMS2 SREBF1 SRP9 TAF6L TIMELESS TIMM17A TUSC3 UQCRH
Column: pone.0123047.s003.xlsx-Table_S2_C5_CC_trt_5_-_trt_0-Unnamed_92

Genes (44): ATP6V1E1 ATXN1 BCAP31 CD2AP CEP57 CHRM1 COL4A3 COX6B2 CPB2 DEDD2 DEGS1 ENTPD4 ERAP1 ERCC3 ESPL1 FGD2 FGF16 GATAD2A HDAC8 HERPUD1 HTT INTS5 KIF5C LAMTOR5 MYO1C NDUFA2 NDUFS1 PCDH15 RAB35 REXO4 RFC5 RPL13A SCG5 SFTPD SGCE SGCG SLC9A7 SRP9 SRPRA TAF7 TIMM17B TINF2 UBQLN4 VDAC1
Column: pone.0123047.s003.xlsx-Table_S2_C5_CC_trt_5_-_trt_0-Unnamed_93

Genes (45): ATP6V1F AXIN1 BDKRB1 CEP63 CHST10 COL4A4 COX7A1 CPN1 DGAT2 DHCR7 EPC1 ERAP2 ERCC5 ESPN FGD4 FGF17 GCM1 HBZ HDAC9 HMGCR IAPP INTS6 KIFAP3 MYO3A NDUFA6 NDUFS2 PDPN POLR1G RAB3A RGS12 RPF1 RPL15 SELP SFTPD SGCG SLC30A3 SMC3 SMPD4 SRPRA STIM1 TAF8 TIMM23 TIPIN VAPB VDAC2
Column: pone.0123047.s003.xlsx-Table_S2_C5_CC_trt_5_-_trt_0-Unnamed_94

Genes (42): ATXN1 BARD1 BDKRB2 CDC16 CETN1 CKAP4 COL4A5 COX8C CRISP1 DHRS9 DHX15 ERCC6 ERLIN1 EZR FGD5 FGF18 GEMIN4 HES6 HPGD HSD17B2 IARS1 INTS7 KIFC3 MYO6 NDUFA9 NDUFS3 PKD2 RASSF9 RPA1 RPL11 RPL27 SLC2A4 SLC30A5 SMC3 SNTB1 SPG21 STIM1 STT3A TAF9 TIMM50 TMPO VDAC3
Column: pone.0123047.s003.xlsx-Table_S2_C5_CC_trt_5_-_trt_0-Unnamed_95

Genes (42): ATXN2 BCKDHA BFAR CDC20 CETN3 CLEC2D COL5A1 CPOX CRISP2 DHX8 DNAJC4 ERCC8 ERLIN2 FBXO5 FGD6 FGF2 GEMIN5 HIF1A HSD17B14 HSD3B1 IDE INTS8 KLC1 MYO9B NDUFAB1 NDUFS4 PKHD1 RPA2 RPL3 RPL3L SCG5 SFTPD SLC30A3 SNAPIN SNTB1 SNTB2 STEAP2 STT3A STT3B TBP TIMM8B TNKS
Column: pone.0123047.s003.xlsx-Table_S2_C5_CC_trt_5_-_trt_0-Unnamed_96

Genes (42): AXIN1 BCKDHB BMPR2 CDC27 CHMP1A CLIC1 COL5A2 CPS1 CRLF1 DKC1 DPP10 ERN1 ERP44 FGF5 FIS1 GAS2 GEMIN6 HIPK2 HSD3B2 HSP90B1 IGFALS INTS9 KLC2 MYOM1 NDUFB6 NDUFS7 PPT1 RPA3 RPL35 RPL7A SELP SLC30A3 SLC30A5 SNTB2 SNTG1 SPACA3 STT3B STX10 TAPBP TIMM9 TNP1 TRRAP
Column: pone.0123047.s003.xlsx-Table_S2_C5_CC_trt_5_-_trt_0-Unnamed_97

Genes (42): BARD1 BCKDK BPI CBY2 CDC42BPB CKAP5 CLIC4 COL5A3 CPT1A CSF3 DMC1 DRC4 DSC1 ERO1A ERP44 ETFA FGF9 FURIN GEMIN7 HMGA1 HSP90B1 HSPB2 IK ISG20 KNTC1 MYOT NDUFS1 NDUFS8 RAB35 RPA4 RPL36 RPL9 SLC30A5 SNAPIN SNTG1 SNTG2 SYNRG TAP2 TMPRSS3 TOMM22 TOP2B XRCC6
Column: pone.0123047.s003.xlsx-Table_S2_C5_CC_trt_5_-_trt_0-Unnamed_98

Genes (40): BCAS2 BCL10 BSND CCN2 CDC42EP3 CLASP1 CLIC5 COL6A3 CPT1B DNAJB9 DSC3 ERO1B ETFB EXT1 FGFBP1 FUT1 GFAP GIT2 HNRNPA1 HTATIP2 ICA1 IL13 IVNS1ABP KPTN NDUFS2 NDUFV1 NEB ROPN1B RPP30 SFTPD SMARCA5 SNAPIN SNTG2 SPACA3 SPG21 SPG7 TAPBP TMX1 TOMM34 UBE2I
Column: pone.0123047.s003.xlsx-Table_S2_C5_CC_trt_5_-_trt_0-Unnamed_99

Genes (40): BCKDHA BCL3 BST2 CBY2 CDCA5 CLASP2 CLN3 COL7A1 CRY1 CTRL DNMT3A DSCAM ERP29 EXOSC1 EXT2 FGG GLIS2 GYS2 HNRNPK HTRA2 IDH1 IL13RA2 JAZF1 LATS1 NDUFS3 NEU4 PALLD POFUT3 RPGRIP1L RPP38 SLC2A4 SMARCE1 SOD1 SPINK5 SSPN TAS2R16 TMPRSS3 TUSC3 UCP3 UPF1
Column: pone.0123047.s003.xlsx-Table_S2_C5_CC_trt_5_-_trt_0-Unnamed_100

Genes (41): BCKDHB BCS1L BTN1A1 CDH1 CLIC4 CNTN1 COL8A1 CS CXCL1 DYRK1A EBNA1BP2 ERP44 EXOSC10 FGL1 FIS1 FUT2 GNL3 HAUS2 HNRNPL ICA1 IKBKG IL17C KAT5 LATS2 NDUFS4 NNT PDLIM5 RPP40 S100A11 SLC30A3 SMC1A SPACA3 SPG21 SPG7 SSPN TFPI2 TGOLN2 TMX1 UBQLN4 UQCRB ZMIZ2
Column: pone.0123047.s003.xlsx-Table_S2_C5_CC_trt_5_-_trt_0-Unnamed_101

Genes (42): BCKDK BET1L BTN2A1 CBY2 CDH23 CLIC5 COL9A1 COMT CXCL2 CYC1 ECE1 EDF1 EXOSC9 EXT1 FGL2 FUT4 GLE1 GTF2F1 HDAC6 IFI16 IL26 INPP5K IPO5 LCK LMO4 NDUFS7 NOAZFP NPC1 PKD2 RPS11 RPS19 S100A6 SLC30A5 SMC2 SPINK5 SSPN STEAP2 TGFB1 TMED10 TRPC4AP UQCRC1 VAPB
Column: pone.0123047.s003.xlsx-Table_S2_C5_CC_trt_5_-_trt_0-Unnamed_102

Genes (41): BCL10 BIRC5 BUD31 CDK1 CLIP1 COL9A2 COPA CXCL3 CYCS EDA EED ELP1 EXT2 EZH2 FUT5 GLG1 GTF2H1 INA INSL3 IPO7 ISCU LRCH4 LYST NDUFS8 NRM RPS19BP1 RPS4X S100B SMC4 SNAPIN SPG21 SSPN STX12 TFPI2 THBS4 TRAPPC4 TUSC3 UQCRH VEGFD XPO1 ZW10
Column: pone.0123047.s003.xlsx-Table_S2_C5_CC_trt_5_-_trt_0-Unnamed_103

Genes (39): ARB2A BCL3 BMF C3AR1 CDK5RAP2 CLIP2 COL9A3 CORO7 CXCL9 D2HGDH EEA1 EFTUD2 FAM32A FJX1 FUT6 GNAS GTF2H4 INCENP ING2 INSL4 ITGB1BP1 KIF1B MAP1A MCM7 NDUFV1 NUP107 RPS7 SCYL3 SOD1 SPINK5 STAG3 STEAP2 STX6 TGFB1 TINAG TRIM23 UBQLN4 VDAC1 ZWILCH
Column: pone.0123047.s003.xlsx-Table_S2_C5_CC_trt_5_-_trt_0-Unnamed_104

Genes (40): BCS1L BMPR1B C5AR1 CDKN2A CNFN COLQ CORT CYTL1 DBT EIF2B1 EIF5A FGF18 FKTN FUT7 GOLGA3 GTF3C1 INTS1 IPO7 IQGAP1 KLC1 KPNA1 MAP1B MED1 NFS1 NUP133 RRBP1 RRP1 SI SPACA3 SSPN STX12 SUGT1 SVOP TAFA1 THBS4 TNXB TYR UGGT2 VDAC2 ZWINT
Column: pone.0123047.s003.xlsx-Table_S2_C5_CC_trt_5_-_trt_0-Unnamed_105

Genes (39): BET1L BNIP1 C9 CBY2 CDKN2AIP CNN2 COMP CPD DECR1 DGCR6 ELF4 EMP1 FIGLA FLT1 FUT9 GOLGB1 GTF3C2 INTS10 JUP KATNA1 KLC2 KPNA3 MAP1S MED11 NNT NUP153 RRP9 SHROOM1 SLC22A12 STEAP2 STX6 SUMO3 SYN3 TINAG TLCD3B USH2A USO1 VAPB VDAC3
Column: pone.0123047.s003.xlsx-Table_S2_C5_CC_trt_5_-_trt_0-Unnamed_106

Genes (38): BIRC5 BRCA1 CACNG4 CDSN CNTRL COPA CRH DGUOK DKK2 ELL2 ERO1A FATE1 FMR1 FSTL1 GALNT4 GPAA1 GTF3C3 INTS12 KARS1 KATNB1 KPNB1 LANCL2 MAP2 MED12 NR3C1 NUP160 SDAD1 SERP1 SHROOM2 SOD1 SPG21 STX12 SUV39H1 SVOP SYNRG TNXB VAMP4 VCAN
Column: pone.0123047.s003.xlsx-Table_S2_C5_CC_trt_5_-_trt_0-Unnamed_107

Genes (37): BMF BRCA2 CALCRL CDT1 CNTROB CP CRHBP DHRS4 DKK3 ECPAS ELP2 FAAH FKBP2 FOXE3 FSTL3 GBF1 GTF3C4 GUCY2D INTS2 KL KRTCAP2 LCP1 MAP3K11 MED13 NUP214 OGDH SF1 SHROOM4 SLC29A2 SPAG6 SPINK5 STX6 SUV39H2 SYN3 SYT13 USH2A VPS45
Column: pone.0123047.s003.xlsx-Table_S2_C5_CC_trt_5_-_trt_0-Unnamed_108

Genes (37): BMPR1B BRCC3 CALY CENPA CORO1A CPA1 CSGALNACT1 DIABLO DKKL1 ELP3 FADS2 FKBP9 FOXF1 FXYD6 GGA1 GTF3C5 GUCY2F INTS3 KIF11 KLK12 KTN1 LDHA MAP4 MED14 NHERF1 NUP50 OPA1 SF3A1 SMUG1 SSPN SVOP SYCE1 SYNPO SYNRG SYTL1 VCAN ZFYVE1
Column: pone.0123047.s003.xlsx-Table_S2_C5_CC_trt_5_-_trt_0-Unnamed_109

Genes (35): BABAM2 BNIP1 CAPRIN1 CENPC CORO1C CPB2 CSPG5 DLD DLK1 ELP4 FIBP FOXF2 GBA2 GGA2 GHRL GTF3C6 HCCS INTS4 KIF15 LAMP2 LDLRAP1 LHB MAP7 MED16 NUP54 OXA1L SF3A2 SMTN SPTBN1 STEAP2 SYCE2 SYN3 SYT13 SYTL2 TBC1D10A
Column: pone.0123047.s003.xlsx-Table_S2_C5_CC_trt_5_-_trt_0-Unnamed_110

Genes (35): BRCA1 BSND CASR CENPE CPN1 CROCC CTDSP2 DMD DMGDH EMD FMO3 FXR1 GGA3 GNAZ GNLY HCLS1 HERPUD1 INTS5 KIF1B LARGE1 LGALS4 LTK MAPRE1 MED17 NUP62 PHB1 SF3A3 SORBS1 SRP68 STX12 SYNRG SYTL1 TERF2 TESC TF
Column: pone.0123047.s003.xlsx-Table_S2_C5_CC_trt_5_-_trt_0-Unnamed_111

Genes (35): BRCA2 BTBD1 CAV1 CENPF CRISP1 CSTA CTTN DMP1 DNAJA3 EMG1 FOLH1 GATAD2A GKAP1 GOLT1B GPC1 HDAC1 HMGCR INTS6 KIF20B LBR MAP1S MAP4K2 MAPT MED18 NUP88 PHB2 SF3B2 SORBS2 STX6 SURF6 SYT13 SYTL2 TERF2IP TFRC TGFB2
Column: pone.0123047.s003.xlsx-Table_S2_C5_CC_trt_5_-_trt_0-Unnamed_112

Genes (35): BRCC3 BUB1 CAV2 CEP250 CRISP2 CTAG2 CXCL13 DNAJC19 DSPP EPAS1 FOLR1 GATM GLA GPAA1 GPX3 HDAC10 HSD17B2 INTS7 KIF23 LDLRAP1 MAP3K12 MARK1 MED21 MED22 NUP98 PIN4 SF3B3 SPTA1 SVOP SYTL1 TAF5 TF TGOLN2 TIMELESS TLN1
Column: pone.0123047.s003.xlsx-Table_S2_C5_CC_trt_5_-_trt_0-Unnamed_113

Genes (34): BABAM2 BUB1B CEP290 CRISP3 CTNNB1 CXCL2 DST DUT EPC1 FOLR2 GCM1 GLCE GPC2 GREM1 HDAC11 HSD3B1 INTS8 KIF25 LEMD3 MAP3K13 MARK4 MED22 MEP1A NUTF2 PITRM1 SF3B4 SPTAN1 SYN3 SYTL2 TCOF1 TFRC TINF2 TMED10 TMPRSS15
Column: pone.0123047.s003.xlsx-Table_S2_C5_CC_trt_5_-_trt_0-Unnamed_114

Genes (35): BSND BUB3 CCKAR CEP41 CRLF1 CTTN CYFIP1 EBI3 ECHS1 ERCC1 FOLR3 GEMIN4 GLG1 GRP HAX1 HDAC2 HSD3B2 INTS9 KIF2C LMAN1 MAP3K8 MED23 MEFV MERTK NXT1 PMPCA SLBP SPTB SYNRG TF TGOLN2 THAP2 TIPIN TMED2 TSC1
Column: pone.0123047.s003.xlsx-Table_S2_C5_CC_trt_5_-_trt_0-Unnamed_115

Genes (34): BTBD1 CCKBR CEP57 CSF3 CTTNBP2NL CYFIP2 ECI2 ECM1 ERCC2 FRS2 GEMIN5 GNAS HABP2 HDAC3 HERPUD1 HSP90B1 ISG20 KIF3B LMAN2L MAPT MED26 MID1 MLN OGDH POLG2 SLU7 SPTBN1 SYT13 TFRC TMED10 TMEM168 TMPO TOP1 USH1C
Column: pone.0123047.s003.xlsx-Table_S2_C5_CC_trt_5_-_trt_0-Unnamed_116

Genes (35): BUB1 C1QA CCR1 CEP63 CTF1 CYP19A1 DAG1 ECM2 ECSIT ERCC3 FUT1 GEMIN6 GOLGA1 HBEGF HDAC4 HMGCR HTRA2 IVNS1ABP KIF3C LMNB1 MCF2 MED30 MOBP NDE1 OPA1 PPOX SMG6 SPTBN2 SYTL1 TGOLN2 TMED2 TMEM187 TNKS TOP2A WASF2
Column: pone.0123047.s003.xlsx-Table_S2_C5_CC_trt_5_-_trt_0-Unnamed_117

Genes (34): BUB1B C1QB CCN2 CCR10 CETN1 CYP2A6 DAPK1 EDDM3A ERCC4 ESR2 FUT3 GEMIN7 GOLGA2 HDAC5 HDGF HMOX1 ICA1 JAZF1 KIF4A LRIT1 MDH1 MED4 NARS1 NEDD9 OXA1L RAB11FIP5 SMNDC1 SPTBN4 SYTL2 TMED10 TMEM168 TNP1 TOP2B TRAPPC4
Column: pone.0123047.s003.xlsx-Table_S2_C5_CC_trt_5_-_trt_0-Unnamed_118

Genes (34): BUB3 C7 CCR2 CETN3 CTRL CYP2C19 DCTN1 EDN1 ERCC5 ETFA FUT4 GIT2 GOLGA3 HDAC6 HPX HSD17B2 IMMT IRAG2 KAT5 KIF5A ME1 MED6 NCF1 NEK2 PARP1 RAF1 SNRNP200 SRCIN1 TF TMED2 TMEM187 TOP1 TP53 TYR
Column: pone.0123047.s003.xlsx-Table_S2_C5_CC_trt_5_-_trt_0-Unnamed_119

Genes (33): C8A CCR3 CHEK1 CX3CL1 CYP2C9 DCTN2 EFEMP1 ERCC6 ETFB GAL3ST1 GLIS2 GOLGA4 HDAC7 HSD3B1 HTRA1 IPO5 KIF20B KIF5B MAGT1 MED7 MEN1 NIN NMB PHB1 RHOT1 SNRNP25 STK38L TFRC TMEM168 TOP2A TRAPPC4 TSPYL2 VPS45
Column: pone.0123047.s003.xlsx-Table_S2_C5_CC_trt_5_-_trt_0-Unnamed_120

Genes (34): C1QA CACNA1B CCR4 CHMP1A CXCL1 CYP39A1 DCTN3 EFEMP2 ERCC8 FDX1 GAL3ST4 GNL3 GOLGA5 HDAC8 HSD3B2 HYAL1 IPO7 KIF5C KPNA2 MALL MED8 MFN2 NPFF NPM1 PHB2 RHOT2 SNRNP40 SYNPO TGOLN2 TMEM187 TOP2B TYR UBTF VWF
Column: pone.0123047.s003.xlsx-Table_S2_C5_CC_trt_5_-_trt_0-Unnamed_121

Genes (34): C1QB CACNA1C CCR5 CXCL2 CYP3A4 DCTN4 EFNA5 EXOSC1 FDXR GALK1 GOLGB1 GOLIM4 HDAC9 HSP90B1 IDE KIF1B KIFAP3 LMO4 MAN1C1 MEN1 MTRR NSMAF NUDT21 PMPCA SDHA SNRNP48 TMED10 TNNC1 TRAPPC4 TTN UTP18 UTP4 VPS45 YIPF1
Column: pone.0123047.s003.xlsx-Table_S2_C5_CC_trt_5_-_trt_0-Unnamed_122

Genes (33): C7 CACNA1D CCR6 CKAP5 CXCL3 CYP3A5 DCX EGFL6 EXOSC10 FH GALNT3 GOLIM4 GRPEL1 HES6 HSPA1B IGFALS KIFC3 KPNA1 LRCH4 MAP4K2 MYH9 NTS NUMA1 POLA1 SDHD SNRNP70 TMED2 TNNI3 TUBG1 TYR UTP20 VWF YIPF2
Column: pone.0123047.s003.xlsx-Table_S2_C5_CC_trt_5_-_trt_0-Unnamed_123

Genes (34): C8A CACNA1E CCR7 CLASP1 CXCL9 CYP4A11 DDX20 ENDOU EXOSC3 FIBP GBA2 GOLM1 GTF2F1 HIF1A HTRA2 IGFBP1 KLC1 KPNA3 MATR3 MCM7 MYO6 MYO7A OS9 PAFAH1B1 POLR2M SLC25A1 SNRPA TMEM168 TNNT2 UBE2I UTP3 VPS45 YIPF1 YIPF3
Column: pone.0123047.s003.xlsx-Table_S2_C5_CC_trt_5_-_trt_0-Unnamed_124

Genes (33): CACNA1B CACNA1F CCR8 CLASP2 CYSLTR1 CYTL1 DLG4 EPO EXOSC9 FIS1 GOPC GTF2H1 HIPK2 HYOU1 IK KLC2 KPNB1 MCRS1 MRPL19 NAA15 NADK NIPSNAP2 PCGF5 PCSK1N PPOX SLC25A11 SNRPA1 TMEM187 TPM1 UPF1 VCX VWF YIPF2
Column: pone.0123047.s003.xlsx-Table_S2_C5_CC_trt_5_-_trt_0-Unnamed_125

Genes (33): CACNA1C CACNA1G CCR9 CLIC4 CYTH2 DCD DLGAP5 ERBIN EZH2 FOXRED1 GCNT2 GOSR1 GTF2H4 HMGA1 ICMT IL12A IRAG1 KNTC1 KRTCAP2 MDM2 NAA16 NBEA PCM1 PCYT1A PRICKLE1 SLC25A15 SNRPB TPM2 TRAPPC4 VCX3A XRCC4 YIPF1 YIPF3
Column: pone.0123047.s003.xlsx-Table_S2_C5_CC_trt_5_-_trt_0-Unnamed_126

Genes (31): CACNA1D CACNA1H CLIC5 CYTH3 DGCR6 DMD EREG FAM156A FPGS GCNT3 GTF3C1 HERC1 HNRNPA1 IDS IL12B KRT1 KTN1 MED1 MYO6 NAP1L1 NCF1 PDE4A PKD2 PSEN1 SLC25A22 SNRPB2 TPM3 TYR VCX3B YIPF2 ZBED1
Column: pone.0123047.s003.xlsx-Table_S2_C5_CC_trt_5_-_trt_0-Unnamed_127

Genes (32): CACNA1E CACNA1S CCRL2 CLIP1 CYTL1 DKK2 DNAH9 F2 FAM32A FXN GGCX GTF3C2 HIP1 HNRNPK IFNGR2 IL13RA2 KRT15 LAMP2 MED11 NAP1L2 NARF NCF4 PDE4B PKHD1 PSEN2 SLC25A3 SNRPC TPM4 VAPA WRN YIPF3 ZMIZ2
Column: pone.0123047.s003.xlsx-Table_S2_C5_CC_trt_5_-_trt_0-Unnamed_128

Genes (31): CACNA1F CACNA2D1 CD151 CLIP2 DAG1 DKK3 DNAI1 FBLN1 FGF18 GATM GIPC1 GTF3C3 HNRNPL HOOK3 IKBIP IL15 KRT17 LAMP3 MED12 NAP1L3 NBEA NEFL PDE4D PLK1 PTGER3 SLC25A6 SNRPD1 TSC1 VPS45 XRN2 ZBTB18
Column: pone.0123047.s003.xlsx-Table_S2_C5_CC_trt_5_-_trt_0-Unnamed_129

Genes (32): CACNA1G CACNB1 CD160 CD163 CNFN DARS1 DKKL1 DNAI2 FBLN2 FIGLA GOPC GTF3C4 HS3ST1 IFI16 IL16 ITGB1 KRT18 LARGE1 MED13 NAP1L4 NECAB3 NFS1 NIPSNAP2 NOAZFP POLB POMC RAB11FIP5 SNRPD2 SUPV3L1 TWF1 VWF ZPR1
Column: pone.0123047.s003.xlsx-Table_S2_C5_CC_trt_5_-_trt_0-Unnamed_130

Genes (32): CACNA1H CACNB2 CD163 CD164 CNN2 DBH DLK1 DNALI1 ELP1 FBLN5 FMR1 GCDH GP1BA GTF3C5 HTT IL17A ITPR2 KRT19 LBR MED14 NCOA6 NECAP2 NOD2 PPP1R11 PPP4R2 RAE1 SNRPD3 SURF1 USH1G YIPF1 ZNF274 ZW10
Column: pone.0123047.s003.xlsx-Table_S2_C5_CC_trt_5_-_trt_0-Unnamed_131

Genes (32): CACNA1S CACNB3 CD164 CD19 CNTRL DCT DMBT1 DRD2 FBN1 FOXC1 GCSH GPR137B GTF3C6 ICA1 IL17C ILF2 ITPR3 KRT2 LDLRAP1 MED16 NCR1 NOAZFP NOL3 NPC1 PPP1R17 PRC1 RAF1 SNRPF TAMM41 VASP YIPF2 ZWILCH
Column: pone.0123047.s003.xlsx-Table_S2_C5_CC_trt_5_-_trt_0-Unnamed_132

Genes (32): CACNA2D1 CACNB4 CD19 CD1C CNTROB DEGS1 DMD DSP FBN2 FOXE3 GHITM GPR143 HCLS1 IGF2R IL1A IMP3 KCNG3 KRT3 LEMD3 MED17 NFYA NPEPPS NPLOC4 PTPA PXN RANBP2 SNRPG TFB2M VILL YIPF3 ZNF346 ZWINT
Column: pone.0123047.s003.xlsx-Table_S2_C5_CC_trt_5_-_trt_0-Unnamed_133

Genes (30): CACNB1 CACNG1 CD1C CD1D COIL DGAT2 DMP1 DYNC1I1 FCN3 FOXF1 GLRX2 GYPA HDAC1 IL15 IL1B IMP4 KDELR2 KRT31 LMAN1 MED18 NFYB NRBP1 NRDC PTPN12 RABGAP1 RANGAP1 SNRPN TIMM10 WAS ZNF43
Column: pone.0123047.s003.xlsx-Table_S2_C5_CC_trt_5_-_trt_0-Unnamed_134

Genes (30): CACNB2 CACNG2 CD1D CD200 CORO1A DHRS9 DNASE1 DYNC1LI2 FGA FOXF2 GLRX5 HDAC10 HIP1 IL1RN ING2 ITM2C KRT5 LMAN2L MED21 NFYC NRM NUCB2 PUM3 PYY RANBP9 RETSAT SNW1 TIMM13 WASF1 ZNF506
Column: pone.0123047.s003.xlsx-Table_S2_C5_CC_trt_5_-_trt_0-Unnamed_135

Genes (29): CACNB3 CAMK1D CD200 CD226 CORO1C DLK1 DSPP DYNLL1 ECPAS FGB FXR1 GLS2 HDAC11 HLA-B IL26 INTS1 KCNA5 KRT6A LMNB1 MED22 NKX2-5 NUP107 NUTF2 RAB3GAP1 RHOT1 RNF19A SRA1 TIMM17A WASF2
Column: pone.0123047.s003.xlsx-Table_S2_C5_CC_trt_5_-_trt_0-Unnamed_136

Genes (29): CACNB4 CAMK2A CD226 CD28 CROCC DNAJC4 DST DYNLL2 FGF10 FZR1 GLUD1 HDAC2 HMOX1 IL27 INTS10 KCNJ6 KIF1C LASP1 LRIT1 MED23 NPAS2 NUP133 OGT RAB3GAP2 RHOT2 RPGRIP1L SRP14 TIMM17B WASL
Column: pone.0123047.s003.xlsx-Table_S2_C5_CC_trt_5_-_trt_0-Unnamed_137

Genes (29): CACNG1 CAMK2D CD24 CD300C CSTA DPP10 EBI3 EDA FGF12 GATAD2A GLYAT HDAC3 HPS1 IL3 INTS12 IRAG2 KDELR2 KIFAP3 LATS1 MED26 NR6A1 NUP153 OTOF RANGAP1 RTN4 SAC3D1 SRP19 TIMM23 WIPF1
Column: pone.0123047.s003.xlsx-Table_S2_C5_CC_trt_5_-_trt_0-Unnamed_138

Genes (28): CACNG2 CAMK2G CD28 CD33 CTAG2 DSC1 ECM1 ECPAS EML1 FGF16 GCM1 GOT2 HDAC4 HPS4 IL32 INTS2 KRTCAP2 LATS2 MAGT1 MED30 NSRP1 NUP160 PDCD4 RARS1 SASS6 SCRN1 SRP68 TIMM44
Column: pone.0123047.s003.xlsx-Table_S2_C5_CC_trt_5_-_trt_0-Unnamed_139

Genes (27): CAMK1D CAND1 CD300C CD36 CTNNB1 DSC3 ECM2 EML2 FGF17 GEMIN2 GPX4 HDAC5 HSD17B3 IL4 INTS3 KIF1C KTN1 LCK MALL MED4 NUAK2 NUP214 PDCD6IP RASGRP4 SDHA SSB TIMM50
Column: pone.0123047.s003.xlsx-Table_S2_C5_CC_trt_5_-_trt_0-Unnamed_140

Genes (28): CAMK2A CAPG CD33 CD37 CTTN DSCAM EDDM3A EPB41 FGF18 GEMIN4 GRPEL1 HDAC6 HSD3B1 IL5 INTS4 KIF20A LIMA1 LMAN1 MAN1C1 MED6 NUDT21 NUP50 PDLIM5 REG3A SDHD SIRT2 TEP1 TIMM8B
Column: pone.0123047.s003.xlsx-Table_S2_C5_CC_trt_5_-_trt_0-Unnamed_141

Genes (28): CAMK2D CAPZA1 CD36 CD40 CTTNBP2NL DUSP6 EDN1 EPB41L2 FGF2 GEMIN5 GSTZ1 HDAC7 HSD3B2 IL5RA INTS5 LAPTM4A LLGL1 LMAN2L MAP1LC3A MED7 NHERF4 NUFIP1 NUP54 RLBP1 SENP2 SMC3 TERT TIMM9
Column: pone.0123047.s003.xlsx-Table_S2_C5_CC_trt_5_-_trt_0-Unnamed_142

Genes (28): CAMK2G CAPZA2 CD37 CD40LG DAG1 EBNA1BP2 EFEMP1 EPB41L4B FGF5 GEMIN6 HADH HDAC8 HSP90B1 IL6 INTS6 LARGE1 LMNB1 LPCAT1 MAP1LC3B MED8 NUP62 NXF3 PEX1 RNASE3 SLC25A1 STAU1 TOMM22 TRIM21
Column: pone.0123047.s003.xlsx-Table_S2_C5_CC_trt_5_-_trt_0-Unnamed_143

Genes (28): CAND1 CAPZB CD40 CD46 CXCL8 DAPK1 ECE1 EFEMP2 EPB42 FGF9 GEMIN7 HADHB HDAC9 HSPA13 INTS7 LDLRAP1 LRIT1 MAP1A MAP1LC3C MEN1 NUP88 OIP5 PEX6 RO60 SELP SLC25A11 TBCC TOMM34
Column: pone.0123047.s003.xlsx-Table_S2_C5_CC_trt_5_-_trt_0-Unnamed_144

Genes (28): CAPG CARD11 CD40LG CD47 DCTN1 DMTN EDA EFNA5 FGFBP1 GIT2 HAX1 HES6 HTR4 IL9R INTS8 IRAG2 LMAN1 MAP1B MAP4K2 NIFK NUP98 PFKFB1 PHF12 SH2D2A SLC25A15 TBCD TXNL4A UCP3
Column: pone.0123047.s003.xlsx-Table_S2_C5_CC_trt_5_-_trt_0-Unnamed_145

Genes (27): CAPZA1 CAV3 CD46 CD48 DCTN2 EDN1 EGFL6 ESPL1 FGG GLE1 HCCS HIF1A ICMT INHA INTS9 LMAN2L MAGT1 MAP1S MATR3 NUTF2 PFKL PHF21A SLC25A22 SOD3 TBCE U2AF1 UQCRB
Column: pone.0123047.s003.xlsx-Table_S2_C5_CC_trt_5_-_trt_0-Unnamed_146

Genes (28): CAPZA2 CD47 CD52 CFAP263 DCTN3 EDN2 EGFL7 ESPN FGL1 GLIS2 HINT2 HIPK2 IL15 INHBA ISG20 LPCAT1 MAL MAP2 MCL1 MPG NXT1 PFKM PITX2 SLC25A3 SPHK1 THAP6 U2AF2 UQCRC1
Column: pone.0123047.s003.xlsx-Table_S2_C5_CC_trt_5_-_trt_0-Unnamed_147

Genes (28): CAPZB CCND2 CD48 CD55 DCTN4 EDN3 EMILIN2 EVPL FGL2 GNAZ HMGA1 HMGCS2 INSL4 IRS1 IVNS1ABP MALL MAN1A1 MAP3K11 MFN2 MRE11 ORMDL1 PIK3R1 PMF1 SLC25A6 SPINT2 TOP2A UQCRH UTP18
Column: pone.0123047.s003.xlsx-Table_S2_C5_CC_trt_5_-_trt_0-Unnamed_148

Genes (28): ANOS1 CARD11 CCND3 CD52 CD6 DCX EEA1 ENDOU EZR GNL3 HNRNPA1 HSCB ITGB3BP JAZF1 MAN1B1 MAN1C1 MAP4 MPV17 MYO16 OSTC PLA2G4B PML SNUPN ST6GALNAC4 TPT1 UTP20 VDAC1 VEGFD
Column: pone.0123047.s003.xlsx-Table_S2_C5_CC_trt_5_-_trt_0-Unnamed_149

Genes (28): CAV3 CCNH CD55 CD63 DDX11 EFNB1 EPO FARP1 FJX1 GTF2F1 HNRNPK HSD17B10 JAKMIP1 KAT5 KDSR MAP4K2 MAP7 MBTPS1 MRPL19 MYO6 PARP1 PLA2G4C POLR2A SP140 STAC TPX2 VDAC2 ZCRB1
Column: pone.0123047.s003.xlsx-Table_S2_C5_CC_trt_5_-_trt_0-Unnamed_150

Paper: PMC4386824 (part 38 of 41)
